Paper: PMC11071216
Gene lists read by software from the paper's tables and supplementary files (Rummagene). Names were converted to human gene symbols, whatever the organism studied; row order is not kept.

Column: 40478_2024_1779_MOESM2_ESM.pdf-0-Unnamed_0
Genes (18): ITGA4 MMP11 FBLN1 TNXB ITGAD TNF COL13A1 THBS1 EFEMP2 ADTRP HAS2 LAMA5 COL1A2 COL5A3 ADAMTS4 POMT1 AGRN LUM

Column: 40478_2024_1779_MOESM3_ESM.pdf-0-FBLN1; 40478_2024_1779_MOESM3_ESM.pdf-0-FBLN1_1; 40478_2024_1779_MOESM3_ESM.pdf-0-FBLN1_2
Genes (14): ABI3BP ITGA4 LAMA5 MMP11 EFEMP2 HAS2 ITGAD HAS1 ITGA7 LUM FMOD MMP10 AGRN ITGAX

Column: 40478_2024_1779_MOESM15_ESM.xlsx-Arkusz1-Additional_Table_5
Genes (44): PDE8A SNED1 GLIS3 GPR156 SKOR1 TUBB3 SRC PRSS27 DNM1 TBC1D30 SLC8A2 NTF3 PHF8 UCN MCUB TMEM121B RGS20 LHFPL4 SCN3B MEIS3 MARCHF11 HCN2 SLC12A5 AKAIN1 TRABD2A ACCS SLC7A14 KCNH4 PRLHR PDE2A PPP1R15A NTSR2 BLVRB GPRIN1 LHX3 MOSPD2 RESP18 KCNQ2 ATP1A3 C2CD4A GLI3 SLC35G2 ADPRH NEUROD1
